Source: Rummagene, which extracts columns of genes from supplementary tables. Genes are given as human symbols even where the study used another organism, and not in the table's order.

Genes (2245): GPR88, PGAP1, SLC25A25, PLEKHA5, GOLGA7, ANXA6, MAGT1, PIGP, RUNDC3B, SPO11, TMEM255A, UGT2A3, MADD, CPED1, ABRAXAS2, SIAH1, DCX, HK2, MEGF10, LYRM2, SERBP1, CDS1, MXD4, CCDC112, SMC6, NRAS, PPP1R9A, SAFB, MYO6, EXOC8, KIRREL2, C17orf58, ATP11A, DCC, IRF2BPL, CDC50A, ZNF236, LIN54, EDA, INPP5F, TOMM70, EEF1E1, KMO, MANEA, CD200R1, CDK6, AGAP3, DMD, USP9X, TULP4, KTI12, SOCS3, PARM1, ERO1B, ST8SIA2, ANP32E, KLHL7, ADAMTS3, SPRY3, MBTD1, TRAF5, SLC35D3, SETD5, CUL3, PNMA2, B3GNT2, M6PR, LDLRAP1, DISC1, RORA, MPPE1, LRP8, PHF3, ING4, ATF5, ACADM, PI15, IL13, LRP1B, SLC10A2, CCDC93, STK38L, TIAM2, SLC71A2, RDH8, RMDN3, ITGA2, ATP2B4, RPS6KA3, CADM4, RANBP2, ANKRD29, WDR48, MAP3K4, DIAPH2, KLHL24, ZBTB1, FCHO2, RELN, POGZ, MKLN1, DCAF10, KLHL42, ANKMY2, HIPK1, FBXL20, ANKFY1, CHD7, ARPC5, RFX6, MBD6, PRR12, MYLK4, RAG1, NAV1, TMEM260, PIK3R3, ANTXR2, EPHA7, REPS2, TMCC1, LBR, DENND6A, TADA1, UBE2V2, HIBCH, UTRN, ABCD3, SLC6A6, CACNB4, WDFY3, PRKACB, EVI5, UBE2R2, NELL1, PTHLH, LRIG2, PRSS35, TGFBR2, TMEM184B, SENP5, PLCXD3, MPDZ, YPEL2, GRK5, TIMM8A, IGF2BP2, TASOR2, ARMC8, OTUD6B, POC1B, SLC35A1, LNX1, ZNF644, EXOC5, AP2M1, PCDH11Y, SGK1, TSHR, CDH11, GPT2, RIF1, DIPK1A, PTPDC1, ZNF207, IL24, NKX6-2, ACADSB, BPNT2, PHF20L1, CREBRF, ZDHHC7, APPBP2, ARHGEF12, DIP2A, PGAM1, ATP8B1, FOXA1, ZNF607, SPRED1, CD84, DMXL1, MARK2, YWHAQ, RSF1, NCAM2, DCHS1, DAP, AFF4, KCNG3, ZC3H12B, NR5A2, OPCML, PPARG, GRIN2B, TBC1D14, KCTD16, TPP2, FSD1L, TMEM65, SERTAD2, FAM110B, RNF138, RYBP, SH3RF1, PTPRC, EIF2S3, GCLC, SLC1A2, BIRC6, MTMR6, ATP11C, BTN2A2, AHDC1, SPRY2, LRP4, ADH1B, NAA30, CEP170B, AUTS2, ZIC5, EGF, LRFN4, KCNJ3, TMEM135, VPS29, SEMA6D, PAIP2, WDR20, SEC62, EN2, CCNB1, SENP6, DHX8, LAMC1, RNF8, KBTBD8, FAM177A1, SHROOM3, COXFA4L3, IRAK2, ARPP19, EREG, SKAP2, MIPOL1, DUSP10, CALB1, DAAM2, SPHKAP, SOX5, ARID3B, TMEM38B, KLF9, ENPP4, SLAIN2, ATP6V1A, PRKX, XK, BCL2L2, RHOT1, PHC3, KITLG, DDX10, TRPC5, PAK2, SOBP, MATN2, IRS1, MXI1, E2F4, COMMD7, FANCM, KIF3A, COL15A1, TET2, DMTN, ABCB5, SMAD3, CCN2, THBS1, IGFBP3, SLC25A43, NRBF2, ZNF770, NTM, PAX9, TBC1D8B, FAT4, FMR1, RFWD3, NECAB3, CNBP, TMX1, CRHR1, USP44, ARHGEF10, KIF2A, CLASP2, NEDD4L, STUM, CELF2, UNC45B, FGF9, STK39, GLCE, JADE2, MAML3, STMN1, PCDH11X, CPSF2, CEP57L1, MNAT1, STAT5B, SECISBP2L, DYNC1LI2, PMM2, ADAM22, MON2, TFAP2E, RIOX2, FGFR1, JARID2, SLITRK6, RPS10-NUDT3, PPP4R4, PTER, EDNRA, PRP4K, GPATCH2L, TCF12, TTBK2, ADAMTS18, DSEL, CLINT1, COL4A4, WWC3, TOMM22, SNRPD3, PIGA, ZNF638, LAMP1, METAP2, NKAPD1, BLTP3B, UVRAG, SASH1, USP25, DUSP9, PDLIM5, SIN3B, MGRN1, EBF3, ETS2, MEX3C, PARP8, BTBD1, STAM2, PCK1, USP8, EDNRB, PCDH19, EFNB2, PIN1, NOL4L, CALN1, KLHDC10, AMER1, PRKCA, GFPT1, ARHGAP18, GOLM2, DNAJC27, CASR, ATP2A1, RGS5, PNPLA4, KIF1B, NCOA2, SAMD4B, CLCN3, ADAM28, FN1, FBXO30, MTF2, NUDT3, CDK12, PHF20, PEX19, PRUNE2, PRICKLE2, TEAD1, TNFSF9, PTPRK, APAF1, IGFBP1, ARFGAP2, NDFIP2, CALM1, SLC4A1AP, MAP2K7, CELSR2, RAB21, SLC8A3, PRLR, MAP3K13, TNFAIP8, GRPEL2, CLDND1, SUCO, RAB10, ZNF649, TAF2, SPRING1, LDB3, VEZT, ZIC1, SMAP1, APOLD1, PRR14L, TGFBR1, EPHA3, AP1S2, ZBTB4, NEDD4, SAXO6, NLGN4X, TAMALIN, GJA1, CIRBP, PLS1, ESRRG, BLTP3A, PTPRJ, PDHA1, ZFP30, CD2AP, NIPBL, WSB1, MSTN, TUB, PRRC1, EIF4A2, NAB1, RGL1, PKD2, MXD1, MPZL1, E2F5, LENG8, XPO1, SELENON, CPEB2, ELOVL4, CAND1, ATP6V1D, USP9Y, AP3S1, CTDSPL2, GJA3, CASK, DAZL, NFKBIA, FOXP1, DDA1, USP47, ALS2, RHPN2, CYLD, ANKRD13D, LMAN1, SMARCA4, SLC35F3, SRSF11, RNF149, SP1, RGPD5, RHOB, TLK2, PPP2CA, ABCB10, CPEB1, RALGAPA1, LIN7C, PDCD6, LRRC8A, DYNC1LI1, MAMDC2, RAB35, CADM2, SLC25A36, CSMD1, GOLPH3L, FGFRL1, SP3, BACH2, KDM5A, HAPSTR1, TFAM, SPATS2, MIP, PANK3, ANKS1A, CCDC47, DPY19L4, LHX6, RNF146, GHITM, WNK1, ZNF621, RAPGEF5, MPPED2, TRAF4, ZSCAN9, DNAJA2, ARFGEF1, LCLAT1, TMSB4X, SCRN1, CFL2, PYROXD1, EIF4G2, LRRC58, GAPVD1, NF1, HOXA13, AZI2, ERBIN, SMAD2, CHL1, GRIN3A, SYT4, AASDHPPT, AHR, CSRNP1, PPP1R14B, PCOLCE2, DSG1, B3GNT5, SCN8A, ERC2, PALM2AKAP2, MAN1A2, ATP5IF1, FBXW7, SRGAP3, TBC1D4, NLGN1, SESN1, ATMIN, HCN3, TRIM33, MIDN, HACD1, EOMES, SATB1, LTBR, SLC12A2, FNBP1L, QTRT2, SLCO5A1, NR4A2, SGCZ, DGCR2, WDR26, KPNB1, PTPN9, TMED7, NBR1, MTHFD2, FUBP3, PTBP1, LRP5, KCNAB1, LARGE1, GASK1B, CCDC32, PRDM12, CSTF3, BCL9, ZIM3, ODR4, ZFYVE9, GEM, FAM53C, PHF6, SLC19A2, GRAMD1A, ZDHHC4, PBRM1, CCSER1, CCSER2, ATP2B1, RAPH1, AGTR1, ACVR1B, PRR5L, GCNT2, SLF2, PDZD2, ZCCHC3, MTRF1L, STAT3, INSIG1, BTBD7, NEDD9, CRIM1, SLMAP, ITGA9, ZMPSTE24, DCLK1, MMP15, HERC4, GOLGA6L9, B3GLCT, HS3ST3B1, STXBP5L, UBAC2, FAF2, S100PBP, WASHC4, DCUN1D1, VASH2, DCAF7, PCDH10, HECTD1, JAK2, NCK2, EFR3A, EIF4G3, CEMIP2, MSL2, PCDH20, AGFG1, COG5, CELF6, TRAPPC10, TARDBP, SLC12A5, SGIP1, ARHGAP28, MARF1, CSGALNACT2, SIPA1L2, GADD45A, PDIK1L, POLK, LRRC57, PTPRT, TRIM2, ABCA1, GNB4, AKAP7, ZNF292, DCUN1D4, ELAVL1, SPTBN1, EIF4A3, DSCC1, C1orf21, MCOLN1, SNAP23, CCNL1, SH3BGRL2, KLHL8, CFAP20, MFSD6, LAMP2, HOXC6, AMACR, ATM, JAKMIP2, GPC1, BTRC, SLC9A2, ABHD17B, PRDM4, NR4A1, CNRIP1, CYBB, MTF1, MRTFB, PTPRD, ARID3A, GSPT1, TTC7B, KCMF1, CAST, CLIP4, RPS6KA5, CALU, DUSP7, CHD9, KIF21A, HIF1A, ADD3, BAZ1A, AGO4, GLIS3, KIF20A, WRNIP1, TRRAP, GID4, GARRE1, TNRC6A, GTPBP2, STX12, ADAM17, ERLIN2, BACH1, WIPF2, IKZF1, DENND5B, TAOK1, ZZZ3, ZHX2, SOS2, HOXD13, KCNJ15, FBXW2, S1PR2, RANBP17, PPM1F, ARHGAP12, SLC35A3, ING5, NFE2L1, B3GALT6, RAB27B, NXF1, ZFX, CCNG2, KCNH5, GCLM, SOX11, KDM4C, DGKD, CASZ1, MYOM1, NKTR, PPP1R3B, CDR2, ZNF740, KIAA1191, ADAT2, ESRP2, STX16, MIGA1, ANKRD50, FAM91A1, KALRN, SENP2, MAGEL2, HES7, DCPH1, ACSL4, ADM, ARID4A, TMX2, GRAMD2B, SLC39A8, SOCS4, WDCP, ZNF678, ING1, TTC39B, KPNA1, CACNA1H, ALDH5A1, NECAB1, ASXL1, B4GALT6, BPTF, ARHGAP10, KPNA4, NPR3, BAG1, MRAS, FAM135A, PALS1, SEMA6A, PCSK9, AFF2, BAZ2A, RRAS2, TNFAIP3, STX7, SLC38A1, SLC6A14, PDCD6IP, PCSK2, ZRANB1, MAPK9, TRAK1, MBOAT2, HOXB3, UTP20, RELCH, EPHA2, ETS1, CUX2, FGD6, CNKSR3, E2F7, KDM5C, ZIC2, ARL8B, N4BP2L1, EXOC6, RAPGEF4, BHMT, SCARB2, TENT4B, FAT1, DIP2B, SOWAHA, FMNL2, TECPR2, PPP3CA, SLC30A9, RGS7, HMCN1, UBP1, SUV39H2, RANBP6, MUC2, TDRD7, BCL11A, SENP7, OTOGL, TLL2, EP300, OLFML2A, BRPF3, GADD45B, PCSK1, LCORL, ZMYM2, LDLRAD4, C1QTNF7, TMOD2, LPCAT3, ADCY9, MAP2K6, SPATA7, FMNL3, EIF5, SYNJ2, TFRC, DDX20, PLS3, MAML1, BRMS1L, AIRIM, BANP, MAGI3, CD109, FBN2, SETD7, CCDC141, EDEM3, KCNMB2, CPEB4, RLF, SLC10A7, YAP1, WTAP, CXCL6, RICTOR, TERF2IP, BTF3L4, ETV6, GABRA3, CFTR, ZBTB21, CNTN3, ZBTB6, RLIM, PLAU, DYRK2, TRHDE, ATP8A2, SIDT2, ORC4, ZNF609, IGSF11, SCYL3, FBXO33, STEAP2, PTPRR, HDAC1, DYNLT3, DENND1B, PLXNC1, GABRG1, SEMA3D, BMI1, CDON, CHST11, CERKL, KCTD3, ZXDC, FGF21, GOLGA6A, PPP3CC, OGDH, DNAJA1, FZD4, HNRNPA2B1, AP3M1, P4HA2, SUN1, GIGYF2, SKI, POPDC1, LRRC4, PTPRB, NUP188, SLC16A6, L3MBTL3, ITGA4, COL19A1, PTPRG, ARHGAP21, TNFAIP6, NCDN, PGRMC2, SLC18A2, TOX, PTPN2, INO80D, PRKAR1A, CSMD3, TOR1B, DDIT4, TMPO, PRPSAP2, CCDC88A, E2F3, UNC13B, TNPO2, YTHDF3, PTPRM, IKZF2, PDE4D, TRDMT1, PSKH1, STRN, BLOC1S5, SMAD4, SLC26A7, ZSWIM5, STAG2, ZDHHC21, GALNT7, ALG13, SLC39A10, SELENOI, UGDH, PSMB8, AMD1, DOCK4, HELZ, C5orf24, NEBL, MARK1, POLR3D, MTBP, ZDHHC9, SIK1, NRN1L, PIK3CD, PRKCI, PIM1, VPS26A, SEMA4C, GRM5, LDLR, MIEF1, RAP2B, ZBTB5, ESYT2, SLC25A46, PNPT1, KBTBD6, TAFA1, WNK3, TMEFF2, VPS4B, PSD2, AMMECR1, TCF7L2, MAP3K1, NFKB1, LYSMD2, KCTD11, FZD3, SLC38A2, RDX, GK5, YME1L1, SYT14, FAM89B, MAL2, SLC35F1, LIMS1, DNMT3A, DHX30, CA9, SRC, RERE, AGO2, THRB, GATAD2B, KCNH7, TIFA, PTDSS1, BNC2, XPO7, AK3, NSMAF, SVIL, TMEM26, F2R, PPP2R2A, BTN2A1, ARK2C, RAB3GAP1, EI24, SLC16A12, ZNF605, RAB23, MDM4, CROT, ATP2C1, ZFPM2, ZNF365, SNX1, CASP2, TRAK2, PIK3R1, DNM3, CNOT6, DTHD1, DIAPH1, GIMAP2, PM20D2, ITPR2, ADGRG2, LHX1, BRD1, ANK2, NXPE3, ATP6V1C1, HEATR1, CMTM4, USP15, ATP2B2, GRB10, RRP9, TOP1, ARHGEF37, MEF2C, GSE1, ST8SIA4, PSME4, MASTL, WDR7, ARHGEF7, MED12, SYDE1, FAM81A, CAPRIN1, CSF3, CYYR1, AKT3, BBS2, BMPR2, ATP6V0A2, MFN2, NPEPPS, HTT, ATP5PB, RCN2, XPO4, SLC44A1, ZNF747, RTN1, CPM, ZNF449, IRF2BP2, ANKS1B, TRIM66, CLIP1, GGA1, PLEKHH1, DBT, TBC1D9, SCN3A, PDCD4, CHD6, MICA, SH3GLB1, NMNAT2, SSR1, BTBD10, TOGARAM2, SYNPO2, KIF3B, BNIP3L, ETV1, RBM12, ADAMTSL3, TMEM41B, NPY2R, PTGER4, SRRM4, FOXN2, NIPAL3, FLRT2, MSANTD2, DOT1L, CAMSAP1, RAPGEF6, PIP4P2, AFF3, SLC37A3, ZBTB17, CTTNBP2NL, ATG14, CNIH3, ZDHHC17, ATP11B, MBD2, DLD, RNF125, RAD17, SPINT1, GPATCH8, MLLT11, GCH1, STK24, KCNC4, GGNBP2, ERMN, BDP1, NEFL, MAPK6, ZBTB10, AHCTF1, KCTD5, EXOSC9, PCM1, ZNF813, WDR33, TBX2, ERP44, NTRK1, SNX17, NOTCH1, SH2D1A, SLC7A6, NPNT, USP31, HTR2C, KHDC4, SEMA3F, CACNA1C, SYPL2, TTLL7, PCDH8, TNKS2, ZHX1, RFX4, MBLAC2, GABRB3, PDK4, PDGFC, ZNF507, LGR4, ABHD2, CASP8AP2, TMX3, RSBN1, CHIC1, METTL3, VPS37A, HDX, RAB6C, CEP120, G6PC1, STYX, IFT57, ZFYVE26, RGS3, TOGARAM1, DLGAP2, PDE10A, PCLAF, YOD1, RBMS3, PAQR3, DKK2, BBS5, SLC2A13, NTN4, MED13, AGTPBP1, COX17, CDC27, FHDC1, GPR85, SPEG, MID1IP1, REPS1, TRMT13, FNTA, IGFBP7, DHCR24, SLC4A4, VSNL1, SYVN1, PRMT1, MAP3K2, DNAJC6, SAR1A, ADCYAP1, GNB1, TET1, TENT5A, ARAP2, DOCK8, THSD7B, ATP8A1, DNHD1, KIF23, COLEC12, SMARCA2, AKTIP, HIVEP1, VTI1A, ENOPH1, IRS2, RPGRIP1L, BCL7A, EIF1AX, NR1D2, TMEM64, NSF, RAB5B, LMBR1, RNF115, PPFIBP1, ACTC1, ISL1, PKP4, MEGF11, LRP6, TMEM132A, DIO2, CSRNP2, TGFBR3, TSPYL5, GRAMD4, KLHL3, GABRA1, SLC6A1, CEP170, BTBD3, FGF2, STIM1, LIX1, UBR5, LPGAT1, MACC1, ZC4H2, RAB40C, YWHAZ, YIPF4, GPR146, CLCN5, KCNS3, ENOX2, C11orf87, CNOT6L, UST, BRD10, TMEM47, LASP1, BRPF1, NPAT, SMCO4, PPP4R3A, ACVR1C, SUPT6H, GOSR2, IL20, EMSY, AFF1, RNF6, CD164, PHTF2, ZNF326, UBE4A, BRD2, DOCK7, SCN9A, UNC5D, SRPK2, DDX52, ITPR1, POU4F1, DPP8, SLC30A8, NEK1, HOOK1, OSBPL1A, TLE4, GOSR1, THSD4, VAPA, CREBZF, PCDH18, HIPK3, ZNF711, PRKD3, NSD2, ACER3, PRICKLE1, EPHA4, PRRG1, DNAJC10, PKIA, HEATR5B, DNAJC24, TTC14, SH3BP4, SOX9, SCYL2, HSPA4, DYRK1A, DOK6, DDAH1, MTA1, EDEM1, SMNDC1, HERC1, FAM3C, EBF1, CUL2, PGRMC1, ERAP1, SERP1, ESM1, RBM11, RBAK, EYA4, ZFAND1, MFAP3L, PAM, GPR26, GFRA1, GPM6B, LYRM7, TBKBP1, ACVR2B, ZNF143, CUX1, APBA1, PRMT3, MMP24, NTNG1, MIB1, APLN, HS2ST1, NR3C2, ZEB2, USP1, KPNA3, FOXF1, NUAK1, CAPZA1, WDFY1, CCNT2, PCMTD1, RND3, VAPB, STK4, EGR3, UHMK1, NAV3, PRKAA2, ENTREP1, LYPD6, GABRA4, ATP2A2, COL6A3, SSRP1, UBASH3B, ATXN2L, RANBP10, HIC1, ARMC1, RIPOR1, HYCC2, MAPT, WWC2, TMEM178A, PDXP, SSR3, MAP3K3, PCDH17, GULP1, RBMS1, KIT, CDH6, MACROD2, LSM14A, FASLG, GXYLT1, FOXQ1, PPARA, CCDC28A, DLG2, DCAF12, SMG1, STC1, NUSAP1, MAPK1, TRPC1, ADAMTS1, ZNF654, GLS, PTPRF, MGAT4A, GNG12, SMARCA5, ZC3HAV1, MORC3, CCND1, IGF2R, KCNJ2, SLITRK2, TXLNG, RAP2C, PTCHD1, RFX7, ZBTB39, VDAC1, ARHGEF10L, NFIB, POU4F2, SUZ12, PCNX1, ZNF345, GDI1, PKHD1, COL5A2, FBXO9, FGG, ME2, ICA1, CGGBP1, TGFB2, MID1, NAV2, CCT5, ACSL3, MED12L, GRK6, UBE3C, IGSF1, MYOD1, NCKAP5, MCEE, ATP6V0B, DMXL2, CYP4X1, BZW1, ARL4A, GTPBP3, EMP1, EPS15, RALA, ERG28, DDX3X, RNF145, LARP4, ROBO2, EGR1, ZNF501, NEO1, IPPK, ARNT, ORC3, HTR1F, TNPO1, KRAS, PATL1, PTPN4, NUDT4, TMEM63B, NCOA7, ZC3H6, CTDSP1, NOVA1, TESK2, KIF16B, GAN, NFYC, KCNE4, ACVR2A, ZBTB49, GBA2, CLNK, NCKAP1, EGLN1, CAMK2G, DSCAML1, BHLHE41, SLC2A12, BTG1, SLC30A6, KIF3C, WASF3, ALKBH5, HAS3, BTG2, KCNA5, SLC5A8, NFXL1, G2E3, TCAIM, HYOU1, SLC24A3, MMP16, HMGB3, FYTTD1, CILP, FMN2, ATP8B4, KCNA1, SP5, FNDC3A, OSBPL8, ESCO1, CLEC16A, RCOR1, CTIF, RAB31, ENY2, NDRG4, CDC40, DICER1, LPAR1, NEK6, SWAP70, SLC30A5, STRADB, DLG4, MTX3, EFCAB7, HACE1, PELI2, DOP1A, SNRK, CHM, ATRN, VAMP8, PCDH7, MARK3, PDS5B, ZBTB8A, PRTG, POU3F2, NRXN3, CYFIP2, MAP7D2, RAB3IP, PKHD1L1, NR3C1, SS18L1, FOXO1, DLG3, SLC8A1, ZFHX3, DCP2, CD40, FRS2, SORBS1, LHFPL3, ARID4B, FSTL5, PRDM16, WIPF1, CILP2, ZDHHC8, YES1, WNT5B, ATPAF1, UTP14C, KLHL2, ARID2, RAB6B, PIKFYVE, PDGFD, NDUFS1, ADAMTSL1, EEA1, RIMBP2, VPS13A, BOC, CYP26B1, SPOPL, GPR155, MAP3K7, KLF12, MAFF, PPARGC1A, VANGL1, RBM17, TBX21, CD47, SSX2IP, OAF, DNAL1, SOX6, MESD, RASA1, NID2, PPP2R3A, USF3, SRSF6, RUNDC3A, LRRC1, MBNL3, LHFPL2, ADAMTS6, PHLPP2, KMT2A, PPTC7, AKAP13, DST, DHX40, TMEM95, UHRF1, ABCC9, ELMO2, DDHD1, ATG16L1, MBNL1, TLN2, AXIN2, SEC24B, FAM234B, YAF2, RAB8B, SLC16A14, PSEN2, ZBTB38, IGFBP5, UBE2G1, SLC13A1, MYO5A, DCUN1D3, NR1D1, RBM18, SEC24A, PPP1R16B, PLXNB3, ZNF280B, NRK, AREL1, AKAP6, CAB39, PCDH9, SH3D19, LRRC7, TMEM182, SGCD, NUDT21, MAX, CDK5R1, EME1, TAL1, CAMK2D, SBK1, MTMR12, CHMP5, MAN2A1, ACAN, DNAJB11, TFAP2C, FRAT1, TMOD1, KCNMA1, TMEM161B, PIK3CG, SLC23A2, KCNA4, NTN1, CNIH4, ANKRD28, ADIPOR2, ITGAV, NADK2, PFN2, PLAG1, LMO4, COL12A1, CEP63, FOXJ3, SIAH2, DOCK9, PGM5, ARL5B, MINAR1, SPAG7, TBL1XR1, MAMLD1, KCTD10, CRHBP, ADGRA2, BMPER, LIFR, DSG3, FAM120C, STAM, PTP4A1, UCHL3, SYNJ1, SIK3, NOL4, ABCC1, RAB5A, GABPA, NHLH1, DDX3Y, PDPK1, ABI1, CELF1, TPM1, SNIP1, HOMER1, LTBP1, HDIP1, FAM168B, SAMTOR, ZNF462, ZNF175, TRAPPC13, ABI3BP, DAZ1, RRM2B, FKBP1A, SENP1, DDX46, KCNV1, SCN1A, COPS7A, ADAMTS4, ZFYVE16, SLC4A7, CEP41, SRSF10, SET, ZNF660, XPR1, ABI2, TIAM1, PLXNA3, CCDC6, NRF1, USP18, FIBIN, ARHGAP26, MYEF2, ZNF529, NBEA, ERBB4, TIGD7, SPTY2D1, XYLB, SUCLA2, MINDY2, FNIP1, NCOA1, RET, MEST, STAG1, JMJD1C, ZDHHC6, HAUS2, FAM222A, PJA2, ZNF587, LRRC55, PTBP2, CRAMP1, TRAFD1, MECOM, CCND2, DNER, PRRC2C, GLRA3, TPSG1, AEBP2, CNTNAP2, KDM4B, PTPN22, SIMC1, ELL2, AGAP4, TTC33, SPEF2, CLSTN1, ZFR, ST6GALNAC5, WBP11, YTHDC1, CLEC2D, CAMK2N2, LPCAT1, NCOA3, PXDN, HIC2, DMRT3, DZIP1, EIF4H, TSC1, BEND4, KIAA0232, SPATS2L, FAM217B, CHST9, FMO3, ZNF470, KLHL28, TRMT9B, SP6, PRPF39, BCL2L13, CILK1, ALDOA, NUP160, JADE1, TRIB2, CBL, NAA25, MCL1, BTC, ZNF592, RAP2A, ITFG1, ANGPTL7, OPA1, BMP3, TRIM23, NFYB, ADAM12, TBC1D13, TMEM167B, CRYGC, ERLIN1, ANK3, NFAT5, SREK1, BDNF, RND1, SLK, NIPA1, APPL1, PNPLA2, RIOK1, DNAJB9, MITF, AMPH, RAB11FIP2, GPHN, ZEB1, FRMD6, CLCN4, DIPK2A, TSPYL4, RPS6KA6, SACS, ZNF655, SLC2A10, CLGN, BMP2, EPB41L4B, RHOQ, CSNK1G2, SRF, RAB6A, NSD3, ARHGAP42, CEP350, AK2, TMEM184C, SCML2, ATL2, EVI5L, KDM4A, BRWD3, FAM117B, ARLN, RNF2, TSPAN2, KLF11, TRPM7, SON, POMGNT1, ASCC3, PAPOLG, PGM2L1, RNGTT, BUB3, ERI1, TRPS1, KIAA1549L, LPP, UBE2B, SNX13, PPP1CB, HCK, PHACTR1, PLAGL2, LATS1, EPB41L3, PLCB4, PAN3, ENC1, SLAIN1, DNAJC5, CEP43, RPGR, S100A7A, IGSF3, ZNF512B, GAD1, USP7, MYCN, MED14, SRSF2, NAALADL2, SLITRK4, NUFIP2, PTEN, PRDM2, GRB2, CALCR, SCARA3, PTPN13, TUBD1, ARHGEF18, ZNF2, SLC5A7, CPD, BOD1L1, DSC2, C9orf72, SLC30A4, REV1, SV2B, TSC22D3, ZNF646, SLITRK1, FAM131A, SEPHS1, ATP7A, CPNE4, F2RL1, LMNA, PPP2CB, SLC36A1, IGF2BP1, RAB22A, PKN2, GORASP2, ELMOD1, ZDHHC18, CSMD2, MRC2, CLXN, EML4, CA5B, LMLN, STC2, CELSR3, AP4E1, P2RY13, MINDY3, HEBP2, LYSMD3, TNFRSF21, YWHAG, TAF8, WDR82, COBLL1, MYCT1, DNAJA4, SPAG9, IREB2, ATP5F1C, MTMR4, CSE1L, KCNQ5, TMPRSS2, RBM33, ZFAND3, SMURF2, NKX3-1, NUS1, SORBS2, RAB40B, VCPIP1, CADM1, ICA1L, CDH9, BCOR, SEL1L, LNPK, HCFC2, ACHE, MAP4K4, NR1H2, ITGB1, KLHL15, ZBTB41, TUT7, RBL2, TENT4A, TRAPPC8, PAPPA, TTC7A, SCP2, NRIP1, CTNNA1, SNX9, HDAC4, PURB, ITGB8, APBB2, FREM2, BMP8A, GRIA4, RNF123, ST6GAL2, LRRTM3, GRIK1, RNF38, ZMYND11, GOLGA8B, GPBP1L1, FNDC3B, NAPEPLD, DPYSL3, SLCO2A1, TENM1, WDR47, PSD3, CDR2L, SERINC1, ADCY6, ARCN1, PLK4, HSPA13, PRUNE1, MTURN, ASAP1, HBS1L, HOXD3, XIAP, ADAMTS14, MYO10, FANK1, CD93, DLST, MEIS1, MED13L, C8orf76, CARF, ATXN2, CBFB, C5orf22, LRP11, HECTD2, TAOK3, TCP1, PLPP3, SNX4, UBE3A, SECISBP2, ATXN1, ULK2, SUPT16H, KHDRBS2, SPIN3, UQCC1, CNOT3, ARHGEF9, ARHGEF17, ARHGEF3, LRRK2, ZBTB44, USF2, GABRB2, NKAIN2, DTNA, SDCCAG8, CAPN2, EIF5A2, RUNX1, SIN3A, RANBP9, SOCS6, MAP3K5, KIF21B, PCGF3, BRCA1, ANKRD13A, CSNK1G3, SNX5, SLU7, CIT, PIK3C2A, NT5E, GNG5, RB1, RECK, NOD2, AGFG2, CSNK1G1, QKI, HMGA2, CD274, PGK1, MFN1, PTGER3, OSBPL3, CYTH3, TIA1, LATS2, RB1CC1, SEMA3A, HMGB1, EZR, WNT2B, HNRNPUL2, ANAPC15, CMAS, GOLGA3, TRAM1, MBNL2, PAPOLA, ELAPOR2, PUM2, SGPP1, COL1A1, PPP2R5C, TLR7, RCC2, HDAC9, GREM1, DGKI, SCN2A, CSRNP3, MMGT1, KCNJ6, PRPF40B, ATG4A, RC3H1, ZNF362, CLIC4, ZNF800, GCC2, SATB2, AGPAT5, RNF111, FOXN3, RALGAPB, FGD5, UBE2K, CCNC, SYNM, LMO7, HLTF, ZBTB11, SCARF1, FERMT2, ALG10B, UBXN4, KCTD9, EEF2, MACF1, CHRD, TMEM209, TCF4, LRRC20, PTCH1, ZFP36L1, N4BP1, KANK1, RIMKLA, ASPH, PCGF5, CLVS1, VGLL3, XPOT, STXBP4, ZNF532, GPD2, ANKRD22, TMEM33, CNNM4, MAP1B, TPM3, OTUD7B, PHF10, MAFK, CTDSPL, MATN3, MTAP, ZNF248, LAPTM4A, SIX4, GPCPD1, RNF20, ETF1, LRRTM2, HPCAL1, ZNF468, AMMECR1L, LTN1, HOOK3, PTBP3, RIMS1, MAP2, ATP13A3, DNAJC13, GOLGA5, ADGRE2, MAPK1IP1L, MSN, MEGF6
Column: Table1.XLSX-miRNAs-target_gens-gene
Caption: By public miRNA target databases, **1**  Click here for additional data file

Paper: PMC4987348
